Paper: PMC6940387
Gene lists read by software from the paper's tables and supplementary files (Rummagene). Names were converted to human gene symbols, whatever the organism studied; row order is not kept.

Column: 41467_2019_13688_MOESM11_ESM.xls-Fig_2c-Unnamed_0
Genes (7): RPL13A PCK1 G6PC1 SCD SREBF1 ACOX1 CPT1A

Column: 41467_2019_13688_MOESM11_ESM.xls-Fig_3d-Unnamed_0
Genes (10): EHHADH ADH1B BDH1 ACOX2 ALDH5A1 CYP4A11 RPL13A CYP4A22 ACOX1 ADH1C

Column: 41467_2019_13688_MOESM11_ESM.xls-Fig_3e-Unnamed_0; 41467_2019_13688_MOESM11_ESM.xls-Fig_4c-Unnamed_0; 41467_2019_13688_MOESM11_ESM.xls-Fig_4d-Unnamed_0; 41467_2019_13688_MOESM11_ESM.xls-Fig_S1g-Unnamed_0; 41467_2019_13688_MOESM11_ESM.xls-Fig_S2c-Unnamed_0
Genes (6): RPL13A ADH1C CYP4A11 ALDH5A1 CYP4A22 BDH1

Column: 41467_2019_13688_MOESM9_ESM.xls-Proteins_identified_in_pulldown-Protein_Name
Caption: this Article is available as a Supplementary Information file. The source data underlying Figs. **2**  Supplementary Dataset 6
Genes (17): DSG1 A1CF BDH1 CHMP5 NPM1 AGO1 ELAVL1 HNRNPA2B1 RPL9 RBM47 S100A7 SYNCRIP SRSF3 HELZ2 SRBD1 TUBB2A DHX30

Column: 41467_2019_13688_MOESM10_ESM.xlsx-RT-PCR_primers_for_Human_genes-16S
Caption: Supplementary Dataset 7
Genes (23): SCD GAPDH BDH1 G6PC1 CPT1A ACOX2 ADH1C RPL13A PCK1 SRD5A1 ADH1B ALDH5A1 HSP90AA1 SREBF1 NSUN2 EHHADH ACOX1 SOD1 IGFBP3 CYP4A11 FOS GSTA1 CYP4A22
